Paper: PMC5394831
Gene lists read by software from the paper's tables and supplementary files (Rummagene). Names were converted to human gene symbols, whatever the organism studied; row order is not kept.

Column: ajas-30-4-462.nxml--Nearest_gene
Caption: genome-wide significant or suggestive SNPs associated with the four growth traits are shown in **Table 3**  Significant and suggestive SNPs associated with growth traitsSOGA1GLI2SRSF6NYAP2ZFPM2ARHGAP24RSPO2MAP2K6PLCB1C7orf62CPEB4SNX9SUSD1
Genes (13): MAP2K6, RSPO2, ARHGAP24, MTCL2, NYAP2, PLCB1, CPEB4, ZFPM2, SRSF6, TEX47, GLI2, SUSD1, SNX9
